Paper: PMC5088591 (part 4 of 4)
Source: Rummagene, which extracts columns of genes from supplementary tables. Genes are given as human symbols even where the study used another organism, and not in the table's order.

Column: supp_gr.210005.116_Supplemental_Table_S1.xlsx-0_vs_90_min_TNFa_downregulated-Symbol
Caption: Supplemental Material
Genes (1389): FAT4, ABCD1, MXD3, AP5S1, ANKMY1, DNAAF11, PCYOX1L, NRROS, MKS1, CRB1, TIE1, BBS5, DSCC1, NOX4, ADHFE1, SNPH, USP44, GMCL1, DOCK11, GABRP, AIF1L, DNAJB4, CARD10, HMGN5, EMP1, PSMD10, HERC6, DOP1A, DYNLL2, RESF1, THRA, TAF5, MAPK12, AGA, GALNT10, SAMTOR, LCA5, RPP38, NUDT15, ACSM1, RSAD1, VAV3, LONRF3, PPP1R3B, KLC4, POP5, CHST12, CZIB, ST3GAL5, VAMP5, TCP11L2, ST8SIA6, SESN2, ASAH2, STAT1, ZNF233, ZMYND8, RNF41, ZNF365, FRY, TSPAN4, B4GALT6, MLYCD, IFT27, PTCH1, GCNT1, MMP2, SOX17, DDR2, CHST15, NDFIP2, ARMC7, SNX10, THYN1, PREPL, NHERF1, PNLDC1, NFATC3, COPZ2, HNMT, TMEM70, OPRL1, NFIB, BLCAP, TDRD10, BTBD8, METTL25, GDF11, ZFYVE19, CCDC88C, HAX1, DZANK1, DISP3, ITGB5, DENND5B, AASS, RALGPS2, HEXD, CIMIP2A, ENDOD1, ZNF543, CGNL1, ZDHHC4, DCBLD1, FHL1, SH3KBP1, CNTNAP3, SNRK, HOXA3, FAR2, SORBS2, GMPR, MRM2, HABP4, PCED1B, GOLGA2, INCENP, SMUG1, ACBD5, STK16, CAMK4, VASH1, PGF, FIGN, AMZ2, CECR2, KCNK6, LPCAT2, PDCL, PHETA1, ZNF837, TRERF1, CLMN, LTA4H, NES, MRM1, MLH3, GNAT3, IQCE, EIF2B2, HOXB7, ZNF462, SH3RF2, TWF2, CEP250, ADAT2, TMEM131L, SYBU, GMIP, POLR3B, MLKL, CREG1, GARNL3, ZNF398, STK24, UTP11, FOXM1, TXNDC12, STAMBPL1, FBXL14, MGMT, EPB41L1, TMEM59, FLNC, CFAP69, LEMD2, SNX21, IGSF23, MPND, EPAS1, MIGA2, EXO5, PTPN4, FLYWCH1, MMP16, SMIM20, SLC16A2, ETNK2, SUOX, PPP3CA, ITPRID2, TRMT1L, KLF15, GREB1L, CAMKK1, ISCA2, OAS2, OARD1, CCDC34, ZNF490, SLC25A5, SPATA24, CTSD, COG4, SLC3A1, CETN3, FKBP14, TPP2, HSPA5, TRMT10C, TSPAN9, PLEKHA2, TPRKB, LEPROTL1, TBKBP1, RNF144A, DUSP4, ORAI3, GSDMC, TSPAN2, PRKACB, GNG11, SSR3, TMEM38A, EHD3, ALG12, AKNA, GRB14, PEX2, MTMR4, PROS1, NKIRAS2, STXBP5, ZNF585B, CEP104, FAM174B, CITED2, PYROXD2, NEK7, SLC2A12, HAUS1, ZNF493, NR1H3, EIF3F, ZNF521, SIRT3, NHEJ1, SHROOM3, C8orf76, LNX1, PER1, B3GALNT1, SIRPB2, CPT1A, IGFBP4, DMD, LMCD1, TOB1, SLC20A1, SNTA1, TNRC18, ZFAND4, HSPA12B, TSPAN11, ZFHX4, E4F1, BET1, RBM18, SATB2, RARG, VGLL3, TUBGCP3, RGCC, EGFL7, COL1A2, THSD1, LPAR1, NRN1, KAT2B, PKP2, PPP1R3C, PREX1, GPR63, NMRK1, PPOX, LMO4, DPP4, TRIM45, ZNF519, APOM, TMCC3, FHL3, LRRC27, DAAM2, CTDSPL, TMIGD3, PYGL, ZBTB18, SLC38A12, KLHDC1, TCN2, ARL3, ALDH1A1, FAABTP, DHRS11, TARS2, ACSM3, SLC25A10, SERPINI1, DHCR24, CLSTN1, UBA7, ITGA2, C11orf71, ST8SIA4, ZNF594, LMO7, MRAS, DOK4, CAMK2G, THSD7A, INTU, MYCN, ARHGEF9, ARID3A, LSR, GGT5, MDFI, STYK1, GATA3, CDC25B, CDNF, ZNF429, TMEM106B, GNAQ, PDCD4, GXYLT1, ATG3, TTC12, PGM1, IRAK1, SEMA4D, APLN, ANKZF1, MGARP, CPOX, VANGL1, SFXN3, PRUNE2, CAPN3, CASP1, SRBD1, SLC43A1, GPAT3, ELAPOR2, PFKFB1, MLEC, FANCE, CYP27A1, ZMAT3, TOP1MT, PEX11A, SETDB2, ADM, ATG4C, C5orf63, TRANK1, CPT2, AIP, RCAN3, C21orf58, GALM, RASSF9, NTN4, VAMP2, PRTG, CTSL, ACCS, GPRIN3, SLC35B1, SMAP2, STX3, TRMT2B, HIBCH, SESN3, ZNF862, LFNG, NPAS2, RUNX1T1, CD55, MEOX2, TSPAN18, PLAC8, ZNRF2, PRXL2A, TYRO3, SPATA9, DDI2, GALE, MTHFR, APEH, POLL, SH3GLB2, INPP5D, LCORL, GCHFR, MCUB, PGPEP1, DNAJC6, SLC2A10, KCNAB2, ARL6, UBTD1, CDC20B, UBIAD1, KIF13B, EPHX4, EPS8, SLC60A1, ATG4A, SPICE1, CACNA2D4, ATP6V0A1, ATP8B2, ZNF253, TIMM44, ATP5ME, CTNNBIP1, ARHGEF6, COQ10A, ANKS3, CAPRIN2, PECR, ASB11, THAP6, PHOSPHO2-KLHL23, MAST3, ARID5B, ZNF549, GKAP1, PHAF1, OGG1, IFI44, B3GALNT2, SYCP2, ERLIN2, CROT, IFT52, RAB30, SPATA6, PRICKLE1, MMP28, ING2, ZMYM3, ASH2L, TENT4B, ATP7A, TTLL12, SMDT1, HES1, SAXO6, GARRE1, SLAIN1, TRAM2, GIT2, FBXL15, TBC1D31, NT5E, CARD8, SEMA3G, FBLN5, RUNDC1, TYSND1, PBX1, EBNA1BP2, TRIM46, METTL17, IMPG1, EFCAB7, CAVIN3, NFIA, TMEM45A, ZNF501, ABCA6, LSM14B, FAM110D, RTKN, NIPAL3, PLPP2, ZNF589, LYSMD2, MTCL1, SLC1A1, MEIG1, RNF7, MEST, RAB3B, PRAG1, SNCA, FBXO4, PPP2R5A, PIM2, EXOSC5, HMCN1, ACSS1, KLHL3, CFAP97, TMEM245, RAB3D, FICD, TESK1, IFTAP, PTER, MAN2A1, PAX8, EARS2, ELMOD1, CYB5D1, CRELD1, SMG8, ABCB9, TOX2, FAAP20, TSHZ3, MORN3, LMAN2L, SPATA18, KANK2, MYLIP, GRAP, SLC40A1, ABCC5, PCYT2, TFDP2, RAB3C, TRMT1, RPS6KL1, RBM20, MLX, HACL2, TNRC6B, SWI5, ERP29, PLCD1, SLC25A23, TSC22D3, TOMM7, TTC13, TIRAP, PDE7B, ARPC5L, RARA, RNF144B, ZNF30, TMEM273, LRRC69, OBSL1, C20orf96, EMCN, ELOVL4, ADGRG6, PTGR2, MMUT, PAN2, ARSG, DYNC1I1, MRPL22, CALCRL, MRPL23, SIPA1L2, PRTFDC1, ERBB2, NUDT18, STAT4, TSC22D1, RXRA, FANCG, SLC18B1, PCTP, ATRAID, DPY19L1, SELENOK, TGFBRAP1, OSGEPL1, KBTBD3, LAPTM5, NECAB3, MCM2, TRIQK, MERTK, CYYR1, LNX2, SCD, SLC2A1, LMLN, TEX9, TXNRD2, VWDE, GNAI1, CEACAM21, ALDH6A1, CASP9, ACOT2, LOXL1, ATOSA, INTS10, RREB1, FGD5, P3H1, ZNF214, CYBRD1, INKA1, SUN1, MTX2, NEMP2, NMT2, SLC26A9, HAL, MED30, LRRC34, TTC8, CYP4X1, KLHL6, PARS2, DDIT4, PRKCH, IFFO1, IFT38, GPRC5D, MPHOSPH9, LRP2BP, GLMP, MRPS18B, FAM217B, DIS3L, SULT1E1, STIM1, NR3C2, SMARCA2, CUL4B, SERGEF, HSBP1L1, MIEF1, BCDIN3D, TRIM38, DYSF, ZNF275, DHH, ZNF573, EVA1A, NEIL1, ZNF366, LBR, TRAPPC6A, HS2ST1, UBL7, CDC6, GALNT15, ETV1, NRP2, KLF16, CNTRL, APBA1, AKR1E2, LIMCH1, BRAT1, PPL, GAB1, BMP2K, PIGK, JARID2, NOS3, ZBED8L, RRAGB, CASP10, SPINK5, TTLL5, MPZL2, TMEM187, KLF4, VSIG10, SLC6A6, SIM1, DHX29, GSG1, MSRB2, NEK3, MEF2C, MAOA, SLC9A4, L3HYPDH, ZNF284, ELOF1, CABCOCO1, REPS2, CPXM1, ZNF557, ZNF117, SAMD13, PPP1R7, CHST1, TAOK3, TRMU, MVB12B, SDHAF3, LDLRAP1, CNEP1R1, OLFML1, GIPC2, COL8A1, TCTN1, DDR1, STARD3, TNFRSF12A, GRAPL, KAT7, ARHGEF37, LMBR1, CFAP263, AHCYL2, SCAI, SORD, EFCAB14, ITGA3, KRT80, SLC44A1, ARR3, FAM117B, ATP7B, MATCAP1, KLHL4, SORT1, SH3BP4, FBXO43, SLC27A4, C9, RFXAP, ACOX3, CTH, SLC30A1, UAP1L1, ADARB1, AGAP5, SPEF2, DGKA, ERCC6, LRP5, MTM1, TLR4, SLC25A42, CENPM, ANAPC13, NID1, PTGR1, TRIM62, NCDN, ZNF527, UBXN2B, SNX25, INPP5B, DIPK2A, ARHGAP28, GSN, MR1, ZNF780A, SH3TC2, PPCS, SPRY2, LMO2, MDM2, HEG1, MANEA, ERG28, SMYD4, OSTM1, PPFIBP2, ESYT2, DCLRE1A, ZSCAN23, SLC12A6, KIAA0513, TM6SF1, CARD19, ARG2, TPD52, SATB1, MBLAC2, ZFP30, ZCCHC24, ENC1, VIPR1, XPOT, EFNA5, CABLES1, GBA1, C1GALT1C1, MICAL2, MYO5A, ZNF141, CCP110, ANTXR1, MPP7, ARHGDIB, LY96, VPS9D1, VPS26B, PTCH2, TEK, TMEM177, ST3GAL1, EBPL, SEL1L3, HADH, LETM2, GTF3A, CDPF1, ADGRE5, HERC3, ZNF185, PLA2G12A, CYFIP2, DGCR6L, PLCXD2, ETHE1, DCAF11, EPOR, VAMP4, TM4SF18, PLA2G4A, TEX264, DBT, PELI2, AZIN2, RGS7BP, ASNS, CYTL1, TUBA8, ITPK1, REEP4, SUPT5H, NOS1AP, IFT25, ZNF19, COX5B, SLC41A3, PFKFB4, VIT, ABHD4, ASAH1, HID1, GFOD1, EEIG1, ABITRAM, AIFM2, NIPSNAP3B, CCDC134, VWCE, DOLPP1, MCC, ORC2, MINDY1, TNRC6C, PCGF2, CALHM4, NR5A2, NHLRC3, HSD17B7, ELK1, ZKSCAN4, OSBPL6, ENDOU, EDEM2, MYLK4, AGFG2, PLCD3, LSM11, PDE1A, DNAJC17, CAPN5, SOBP, NHS, MGP, SARS2, PROCR, OSTF1, ESAM, FAM234B, BAG4, HMOX1, ABHD6, SH2D3C, STRADB, ACBD4, KRT18, CHKA, TSPAN13, KLHDC8B, ACSF2, PDK3, ULK2, GPRASP3, FHL2, CMTM8, ELK4, RPA1, CATSPER1, CEP126, TM7SF2, ZNF546, GRAMD1B, HCRTR1, MTUS1, CDC42EP1, PBXIP1, PTGR3, OSCP1, FLYWCH2, PLAAT3, CAPN8, ABCA8, ACOT11, MCEE, NR2F6, ZNF175, PEX12, DBNDD1, UNC13D, MAP3K7CL, GK5, BBX, PALD1, FIZ1, MAN1B1, SMARCD3, HPS3, ZKSCAN2, SLC25A15, FAM117A, LRRC20, PCDH17, C4orf33, TTN, TK2, NUCB1, ZBTB16, TMEM25, ZNF174, CASP8, TMEM65, MFAP2, NDRG3, RPS6KA5, RPA3, SRA1, TMEM47, SYNJ2BP-COX16, AKR1C3, EEIG2, LPCAT4, VSIG2, TLE1, OAF, HLTF, JHY, PTGS1, FHAD1, CORO1B, BCORL1, LYN, ADH5, LGR4, ASAH2B, INTS9, TTC7A, TAC4, ZNF395, BCAT1, THBS4, WDFY4, SNAP91, TTC38, MMRN2, PRIMPOL, SCRN2, SLC16A7, NUDT12, DOP1B, BCAP31, MIPEP, CLEC2B, ANKRD13D, RNASEH2C, LMBRD2, MXD1, ATM, SHOC1, MYOZ2, DDAH2, LEPR, CLDN18, MYO5C, ZFP62, FBXO32, SLC26A4, TMEM209, SLC44A2, RCBTB2, SAMSN1, HECTD3, ORC1, MYORG, NDUFA8, ACAA2, DENND1B, SPATA7, PALMD, TATDN3, DGKE, NSD1, DYNC2LI1, FAM89A, FKBP8, CARD6, PARN, ENOSF1, ZNF138, CAP2, ECH1, TMEM14A, MBOAT1, PET117, MN1, IRAK1BP1, OAS1, RNF152, EDA2R, PLEKHA5, ARHGAP1, SULT1B1, CYP2U1, ARHGEF18, EML2, ZNF362, BMP4, ESYT1, UROD, NARF, RERE, NLRX1, MLIP, PEAR1, DPY19L3, TRAF3IP2, MAP2K6, PECAM1, ZFP14, TIMP2, PPM1H, PPIC, HSPBP1, FRMD3, JAM3, NME4, STRBP, NTHL1, USP53, MPC1, NECTIN1, INPP5F, SNRPN, CD109, AFF1, CMTM7, PHKA2, RTN4IP1, SKP2, SAXO2, TSHZ1, MYOM3, CYP4V2, HVCN1, CTSC, ZNF792, RHPN1, OXNAD1, GLCCI1, SYNE3, GPR155, PPT1, KCTD15, SLC29A1, SMPDL3A, TBC1D30, ARMCX5-GPRASP2, POLD2, ZFTRAF1, MRPL43, AFMID, LYRM9, TCTA, TMEM254, RHOBTB3, ARL17B, SYNM, TCTN2, FN3K, GTF3C6, SP4, DLG4, PACSIN3, TIMM8A, PHKG1, DIP2A, PDK2, RSBN1L, HDHD5, STK11IP, SLC16A3, TBC1D7, PHC1, NUDT5, CRACR2A, ANGPT1, RIMS1, MET, MRPS15, DAP, NAGLU, NECTIN3, NSG1, ID2, STEAP2, ATG2A, MAP4K3, SPINT2, NQO2, CEP162, THEMIS2, FAM53B, IFT80, MDFIC, PPM1D, MAP3K6, ZNF559-ZNF177, CBX7, RHAG, MMS22L, HS3ST1, PLEKHA6, RAMP2, ALDH2, MYH10, ANKH, GSTT1, SHE, CAVIN1, GDF15, ADGRL2, CMBL, SLCO2A1, CACNB1, ACE, BTRC, HEATR4, ZNF577, PAXX, UMAD1, CNPPD1, TMEM218, ACYP1, PLA2G15, MPZL3, FAM124B, RCN2, KIT, NR1D1, DFFB, SSH3, AGPAT2, NYNRIN, SERINC2, ZNF79, MAP3K12, BMP6, MEIS1, RAPGEF2, UBE3D, P4HTM, XPA, SCD5, SMARCD2, TTLL1, HIP1R, DTYMK, NCKAP5L, NRK, PON3, CAMK2B, MRPL58, ANGPTL5, MRPL49, UNC13B, ARL5A, FGFRL1, USHBP1, ZNF689, LYPD1, EIF4EBP1, PYGO2, TET1, RNPEP, SCARB1, VAMP8, ARSK, STIM2, HAUS8, GSTA4, NF2, MKNK2, APEX1, MPPE1, ZNF582, FAM161B, CNP, NINJ2, NEU1, IDH1, CDKN1B, ZNF287, NAPEPLD, ZSCAN29, TMC7, MLF1, RFTN2, AAAS, GSTM2, ADGRA2, MRM3, ZNF888, CDC40, CAPS2, KCNV2, THEM6, RNF182, AK5, ABCB6, LIPG, CRACDL, TRIM68, TM7SF3, AKAP7, SDSL, OTOGL, DUSP7, DNAH8, CARF, SLC35A2, RFX1, PHGDH, MARCKSL1, DNAI4, XKR8, PEX1, NRP1, NEK9, SHMT1, ACAD8, EYA1, SMAD7, MINDY2, MLLT1, VILL, LIN7A, KCTD7, ABHD17A, MGST1, TIPE3, MAP3K4, VMAC, MMP15, SHPRH, ITGB4, SURF1, SETX, AURKA, PIK3CG, GGA2, GLRB, LYL1, TP53INP1, IFI44L, AACS, L2HGDH, WDR18, FBXL4, FPGT-TNNI3K, NT5DC1, MGST2, RPS6KA6, WFS1, FGFR1, CCDC125, PFN2, SLIRP, ZCCHC2, SNTG1, CHAF1B, GON7, UQCC5, TSPAN5, ERF, EFCC1, SPATC1L, GCAT, HTRA1, ZNF57, TOM1, PLAG1, MRPL16, PRADC1, AVIL, TMEM182, CEP20, NT5DC2, C11orf24, SH3BGRL, ZYG11A, RNASE1, FAH, NOTCH1, H3C4, UCK1, EIF2B3, CCND3, LHFPL2, TMEM164, EML1, ASRGL1, TADA3, MFNG, FAXDC2, ATOSB, ARHGAP18, HAGH, HTATIP2, CSTF2, CHRNA1, RTKN2, MIEF2, SEMA6C, ZNF248, NCOA2, REXO4, PIP4P2, SLC26A6, GALK2, TMEM200A, PIGS, TDRKH, ST3GAL6, SLC45A3, GBGT1, TXNDC16, STK38L, FADS1, WDR73, RGP1, FXYD5, LRRK2, SYNJ1, SNX18, FRRS1, PFKFB2, MORN4, PRUNE1, CDKL4, EDNRB, STXBP1, NPR2, PDE3A, SULF2, KLRG1, CLU, MON1B, PRKAR2B, ZNF585A, ZNF25, PNP, SCP2, SLC2A3, GNPDA1, PPIL3, HIBADH, DIPK1B, ALDH3A2, YIPF1, TIPARP, MANSC1, DROSHA
